Paper: PMC10055731
Source: Rummagene, which extracts columns of genes from supplementary tables. Genes are given as human symbols even where the study used another organism, and not in the table's order.

Column: ijms-24-05848.nxml--Transposant
Caption: revealed five genes that could potentially be involved in the action mechanism of 2-TDC (**Table 1**)  GR4flaAB-derived mutants insensitive to volatile 2-TDCNS1NS2NS3NS4NS5
Genes (5): LZTR1, KRAS, PTPN11, SOS1, RAF1
